Paper: PMC4287974
Gene lists read by software from the paper's tables and supplementary files (Rummagene). Names were converted to human gene symbols, whatever the organism studied; row order is not kept.

Column: emmm0006-1542-sd3.xlsx-B_Prat_s_Claudin-low-Prat_s_Claudin-low_Signature
Caption: Review Process File
Genes (752): VEGFC LY96 ASS1 THY1 ESRP2 CCDC88A TPM2 NIPSNAP1 FLAD1 COMMD4 SACS GTF2F2 CLIC1 PLPP1 PPP2R5A WDR46 CDS1 BATF3 ARF5 CDC20 H2BC21 CAV1 CRTAP ECHDC1 PIK3CD FSTL1 EMP3 GAREM1 CPNE3 MPZL2 MTUS1 IL13RA2 ERBB3 CSPG4 MAPK13 EID1 WIPF1 CTNND1 APOBEC3C POLR3D KCNK1 RBMS3 SHANK2 CD320 SPTBN2 PERP EXPH5 RAB27A PSD4 FSD1 BNC2 FARSA TMEM254 ACTN1 TRAM2 S100A14 FGF2 NHERF1 ARHGEF5 KRT23 PLAC8 LHFPL2 GALNT6 IRX5 TFPI2 KDM2A EHF ST14 SLC38A1 FOSL1 CLDN7 LOXL2 MFSD12 SORL1 RAB17 MYH14 CDH1 UTP11 COL6A2 HDHD3 MAP4K4 DVL2 CYB561 MMP3 SF3A3 P2RX4 FZD2 ITGA5 KDM5B DLG3 AKTIP TFPI PLIN3 CACFD1 PIK3R3 EIF5A CNKSR1 KAT2B MICAL1 UCP2 GADD45GIP1 PAFAH1B3 COLGALT1 CLIC3 DEPDC1 PMVK LDHB MICA MANSC1 RXRA SPSB3 PSMG1 GLIPR1 RHOQ LPAR2 HACD1 KCTD3 DKK3 PPL ERBB2 CDH3 ALDH6A1 TMEM43 CRIP2 MAD1L1 WAC ANPEP CLIP3 TEAD3 GATA3 MRS2 LHFPL6 GNG11 MCF2L F11R BFAR CTSB SHOX2 BSPRY CD9 PRRX1 SYNGR2 SAFB2 NPM1 COL4A1 RAB40B HILPDA TOB1 VCAN HNRNPM FSTL3 RNF25 HOXC11 MSN AZGP1 LUM TMT1A CTDNEP1 LY6E TLE3 PRPF8 RARS1 AKR1B1 RNASET2 GEMIN6 DPYSL2 RNF103 EPCAM TRPS1 IFFO1 GALNT3 ESRP1 DSP LYPD3 OCLN YBX2 USP21 NECTIN3 S100P LRBA MTCL1 PMP22 KRT18 PPP1R13L NLGN1 TIMM44 KRT15 PRRG4 ANKRD28 NAP1L1 MYO5C ERMP1 EHBP1 BCKDHA KMT5B TBC1D30 MAP4 PRKD2 CDH4 SGK1 WRAP53 HEBP2 PKD2 TPD52L1 PIMREG PTTG2 NMT2 RNPEP ARHGAP17 BMP1 DGCR2 ADORA2B RHOD POSTN RAP1GAP THG1L ETV5 AOX1 DOK1 SHISAL1 FAAH FRAT2 EBNA1BP2 GRB7 TMC6 SLC22A5 GID8 SRPX PFDN1 SEMA4D JTB MGAT2 TTC9 SPINT1 RAB20 HEXB TIMP1 AHNAK2 TTC1 PRKCD MRTFB PDLIM2 CRABP2 PTX3 TFAP2C CREG1 KRT8 WNT5B TIMM8A PIP4K2C AKIP1 NET1 SPOCK1 BLTP1 BIN3 RGS17 CPOX ELL3 MOAP1 ST3GAL2 CDH11 AP1S2 GNAI2 INHBB ANXA5 PTPRG CCN2 MCTP1 SLC2A3 FAT4 PRRC2B NPTX2 ADIPOR1 VIM GJA1 SPDL1 PCDH9 SELENOP MSRB2 EVPL ARHGEF16 NPC2 DDR1 IGFBP2 BASP1 UROD FADS3 TUBB3 DOCK10 MAP7 P3H1 TPST1 NR3C1 MB CTSL ACTR1A KIFC3 PNMA2 AP1M2 TMEM47 P3H2 PAK4 PLEKHF2 TSPAN13 THOC6 DLC1 MARK2 EFS TMBIM6 CD46 FERMT2 RAB4A CAV2 DBNDD1 PGF HNRNPDL ARHGAP8 COL5A1 IL11 AGRN ARHGEF10 GPR176 TUFT1 ISOC1 DHTKD1 MST1R B3GNT3 ZNF652 KANK2 FBXL7 VTCN1 EFNA4 NT5E NPDC1 CDCA3 BCR SLFN12 GEM ACSL4 HSD17B11 ITSN1 TMCC1 DZIP1 ACSL1 CBX5 PDGFRB ZNF217 MPDU1 CAVIN1 SQSTM1 ACOT9 VPS37C TSC22D3 PEX6 SELENOW PDGFC ATP1B1 CELSR2 OSTM1 ARSJ EFNA3 XBP1 ADNP MMP14 PPARG DNAJB4 CKS2 GSDME MUC1 NNMT TMEM134 DVL3 UBXN4 RAPGEF5 PPFIA1 TRAF4 FYN TJP3 GADD45A RPP14 SULT1A2 DCBLD2 COL5A2 RAB11FIP1 RANGRF ZBTB38 BIK LRRC8B FBXO46 TNFRSF1A PALM2AKAP2 TFAP2A SQOR ADSL STAP2 CFHR1 KRT19 JUP CAMK2N1 GTSE1 BIN1 CDH2 ELF3 ATP9A NEBL GLUL ST3GAL6 GPS2 AXL DYRK3 THEM6 SLC20A1 PBX1 WDR12 FKBP14 SOAT1 RRP9 VWA1 HARS1 ADAM12 SLC29A2 PTPRF BCL9 PKIG GCA PCOLCE PKP3 HOXA4 TXNDC15 TTC39A DSE GBE1 NUP88 RAB25 BLVRB LGALS1 LRIG1 DDR2 DRAP1 WLS MYDGF SLC39A14 IDH2 MED27 CANT1 WWP1 SMPDL3B HES1 CSAD ZEB2 PARP3 RGS20 LOX ZFYVE21 FNBP1L CCNG2 HRH1 ADM SGCB SUMF2 ARID4A CCN1 EMP2 TRAF3 PRKCZ ALDH3B2 NAV3 ADGRG1 FOXA1 PYCARD SPDEF WWC1 USE1 GFPT2 VAMP8 POGLUT2 CISD1 DYNC1H1 COPS3 NEDD4 TSPAN15 SNX7 SLC37A1 EFEMP2 TMEM132A UBE2S ZKSCAN1 RGL2 DNAL4 ZFP36 NPM3 ZWILCH DENND5A ELMO3 NRP2 ADCY6 STXBP2 DPY19L1 LDHC GTF2I RUVBL1 SH3YL1 STK10 CSRP2 WDR37 SPRY2 PBK ANK3 LSR CDH6 SH2B3 BDNF RHBDF1 GSTO1 METTL18 SNCA CLMN SLC20A2 OVOL2 PGAM1 MMP2 EPHA2 EIF3G EVI2A SCYL3 PDCD5 S100A3 DPYD TM7SF2 MYO6 NRG1 CLDN3 LITAF CAMK1 SOX13 ZHX2 CACNB3 TMED1 IL7R THOP1 SSH3 MREG SPARC BAMBI LAPTM5 PKP4 LARP6 PLEKHA6 GYPC LMBRD1 TRPM4 PRR15L DAB2 RFTN1 LIMK2 FLRT2 MRM3 PTGES3 HIP1R IGSF3 BAG2 HMOX1 MET CNNM4 PRSS8 EIF4A1 TGFB1 EPPK1 EXD2 DENND2D SENP3 PIK3C2B PDGFRA CTNNAL1 POGK EPHA3 CLDN4 TUBB6 SEC16A ADGRL3 MT2A PRKCH STX2 TPM4 NHEJ1 SERPINE1 SERP1 SYDE1 CHST15 SPINT2 SDCBP ZEB1 EPN3 ODC1 PTPN6 MKRN1 ARHGAP32 SDC1 SULT1A1 ABCC4 ATAD3A RTL8C PLOD1 TRMT1 LLGL2 F2R SORT1 AKAP12 PLK1 TRIO OSBPL2 FAM50A SUCO EPS8L2 SATB2 DNAJC8 IGFBP7 ZMYM6 SNAI2 PDZD2 CDH13 FAM32A CBLC PLS1 PPRC1 RCN3 SULT1A3 IL17RB TCEAL9 HS3ST3A1 GJC1 RAB8B C11orf68 HOOK2 MYO1D TNPO1 FUT1 PFN1 SMG7 MCCC2 COPS8 REEP5 COBL PROCR ZFPM2 VIPR1 SYNC PHLDA1 MYB TMEM158 PRR3 PIN1 PLXNB2 RAB5B MITF TPD52 PTPN3 SEC13 ARL2 BLNK IGF2BP3 FXYD3 AFTPH CD70 RAB32 EFNA1 ADH5 SCNN1A PEX11B VCL TMPRSS15 RUSC1 FBN1 MCCC1 CD2AP LRRC1 TAF9 IGF2BP2 GRHL2 RBFOX2 IL6 EFHD1 CORO1C MYLIP USP18 DAP3 ELK3 PRSS22 KRT7 FLNC SH3BGRL3 FA2H SLC35G2 CCNB1 ANXA1 NBEAL2 TGFBR2 AGR2 CCNH GTF2F1 GSE1 CD24 OSMR FOXD1 SELENBP1 PLA2G12A STX17 CKMT1B SEC23A MPP1 GPN2 SLIT2 ITGA4 IFT46 SNAPC1 SLC16A7 NUDC SPAG7 PDLIM7 PLXNB1 PLAU PTTG1 GAS1 IGFBP6 ZNF185 IARS2 TWIST1 CAVIN2 QKI SH2D3A DACT1 PROS1 DCN LAD1 DNMBP CDKN2C CAPG SRSF6 UPP1 TASP1 PFAS TRAPPC6A COL3A1 ABLIM1 PER2 TOX PILRB LSM7 LIFR TGFBI P3H3 INAVA
